Paper: PMC10866418
Source: Rummagene, which extracts columns of genes from supplementary tables. Genes are given as human symbols even where the study used another organism, and not in the table's order.

Column: aging-16-205380-s001.docx-0-id
Genes (131): SCGN, DKK1, DHRS9, GUCA1C, COL17A1, S100P, GPHA2, THBS2, SYCN, AMIGO2, CEL, ALB, CTRC, GATM, CST1, PSAT1, SFN, COMP, MMP12, CPB1, RBPJL, MMP11, CDH3, PDK4, P2RX1, KLK1, GP2, CXCL5, IL22RA1, PI3, COL11A1, CTRL, NR5A2, FN1, PAIP2B, PLAU, POSTN, ANLN, TCN1, CEACAM6, LAMB3, SLC39A5, GABRP, GALNT5, IFI27, ACADL, NRG4, MT1G, BACE1, PNLIPRP2, TSPAN1, SLC4A4, TFF1, COL8A1, COL5A2, AHNAK2, ANPEP, GCNT3, AOX1, CEACAM5, PNLIPRP1, OLR1, SLC43A1, GNMT, AZGP1, NMU, COL5A1, HOMER2, DPEP1, TMC5, NQO1, LCN2, COL12A1, F11, ANXA10, REG1A, EDNRA, SULF1, AGR2, KCNJ16, IAPP, CELA2B, TRIM29, BEX1, SLC6A14, TRHDE, CPA2, FNDC1, SERPINB5, COL10A1, COL3A1, C5, SERPINI2, GREM1, CLDN18, REG1B, SLPI, CELA3A, LAMC2, MATN3, TMED6, ERP27, ITGA2, REG3A, COL1A1, AEBP1, TNFAIP6, PRSS3, PLA2G1B, VCAN, CLPS, GPRC5A, CPA1, PNLIP, SDR16C5, DUOX2, CCL20, CP, EGF, CDH11, PDIA2, PLAC8, KRT19, PM20D1, NOX4, CCL18, FAP, FGL1, REG3G, TMPRSS4, AQP8
